Paper: PMC6915918
Source: Rummagene, which extracts columns of genes from supplementary tables. Genes are given as human symbols even where the study used another organism, and not in the table's order.

Column: 12881_2019_933_MOESM2_ESM.xlsx-工作表1-Unnamed_1
Caption: congenital cataract were captured and sequenced by next-generation sequencing. The average coverage was approximately 99.**2**  Additional file 2: Table S2. Variants in five cataract probands from the targeted NGS
Genes (26): ABHD12, BFSP1, BFSP2, CRYAA, CRYBA1, CRYBA4, CRYBB2, CRYBB3, CRYGD, CTDP1, EPHA2, FOXE3, FTL, FYCO1, GCNT2, GFER, GJA3, GJA8, HSF4, HYCC1, JAM3, MIP, NHS, PITX3, TDRD7, WFS1

Column: 12881_2019_Article_933.nxml--Gene
Caption: regarding pathogenicity except that MutationTaster and PROVEAN predicted p.G602R was a neutral mutation (Table **3**)  Pathogenicity prediction of five variants using bioinformatics toolsGJA80.478GJA3BFSP10.472EPHA21.00HSF4
Genes (5): BFSP1, EPHA2, GJA3, GJA8, HSF4
